Paper: PMC3179381
Source: Rummagene, which extracts columns of genes from supplementary tables. Genes are given as human symbols even where the study used another organism, and not in the table's order.

Column: ddr384.nxml--Locus
Caption: crop of risk factor QTL. Notable examples of overlap with coronary disease loci (Table **2**)  Risk factor QTL and coronary artery diseasePCSK9PPAP2BSORT1MIA3ABCG8WDR12MRASIL5C6orf105PHACTR1ANKS1ATCF21LPA7q22ZC3HC1TRIB1ANRIL/CDKN2BASABOKIAA1462CXCL12LIPACYP17A1-NT5C2PDGFDAPOA1-C3-A4-A5SH2B3COL4A1-A2HHIPL1ADAMTS7SMG6-SRRPEMTGIP-ATPLDLRAPOEMRPS6
Genes (27): ANKS1A, TRIB1, WDR12, APOE, MIA3, LPA, HHIPL1, PLPP3, ADTRP, LDLR, PCSK9, PDGFD, SORT1, MRAS, PHACTR1, ABO, ZC3HC1, LIPA, JCAD, SH2B3, ADAMTS7, TCF21, PEMT, IL5, ABCG8, MRPS6, CXCL12
